Source: Rummagene, which extracts columns of genes from supplementary tables. Genes are given as human symbols even where the study used another organism, and not in the table's order.

Genes (12): ABCA12 CAMTA1 DNAJB14 ERBB4 FOXQ1 LRRFIP1 PIK3R3 PMVK POLM PRDM16 SLC24A3 ZNF618
Column: pone.0054224.s008.xls-Sheet1-Unnamed_1
Caption: selection on human reproduction. Additional candidate genes specific to some groups were also identified (**Table S6**)  Candidate genes underlying local adaptation identified by FST approach. (XLS)  Click here for additional data file

Genes (157): AADAC ABCA12 ABL1 ACTRT2 ADGRB3 AFAP1 AKAP7 ALDH7A1 AMZ1 ANGPTL1 ASB3 ATP8A2 AUTS2 BCR BMP4 BRMS1L BTBD16 C6orf58 CACNB4 CADPS CAMTA1 CD5L CD83 CDH13 CENPW CFAP36 CHD1 CIMIP1 CLHC1 COL11A2 COL6A5 CP CPED1 CPNE4 CPQ CSGALNACT2 CUBN DAPP1 DAZL DCLK1 DEFA4 DIAPH3 DNAJB14 DNAJC6 DYDC1 DYDC2 EBF1 EDEM3 ELF1 ERBB4 FBLL1 FCRL1 FIRRM FMO2 FOXQ1 FRS2 GALNTL6 GBP5 GCNT7 GRIA1 GRIN2B GRIP1 GRK3 GTF2B HDAC5 HLA-DRB1 HLA-DRB5 HLTF HMCN1 HPS3 HRCT1 INPP4B IRF2 KCNH8 KCNV2 KIAA1217 KIAA1549L LRRC8B LRRFIP1 MED12L MIS18BP1 MLKL MOXD1 MTCL3 MTTP MTUS2 NAALAD2 NAALADL2 NAP1L1 NISCH NOX3 NRXN3 OLFML2A OPN5 OR2S2 P2RY14 PBX1 PIK3R3 PKHD1 PKP2 PLCG2 PLXNA4 PMVK POLM POU2F1 POU4F3 PPID PPP1CC PRDM16 PRKG1 PTPRD RALGPS2 RANBP3L RARS1 RBFOX1 RCHY1 RFTN1 RFX3 RGL1 RGMB RNF144B ROR2 RXRB SAMD3 SCGN SGCZ SIPA1L2 SLC16A7 SLC24A3 SLC39A7 SLC44A5 SLCO6A1 ST6GALNAC1 STARD13 STK32A STPG2 STX7 SUCNR1 SULT1C3 SYT7 TCP11L2 TGFBRAP1 THSD7A TLL1 TMEM232 TTLL11 USP25 VEGFC VWA3A WNT4 WWOX XPR1 YTHDC2 ZC3H15 ZMYM6 ZNF143 ZNF618
Column: pone.0054224.s007.xls-Top10genes_txt-Table_S5_Top_10_candidate_genes_in_36_comparing_pairs
Caption: it. We chose the top ten candidates from each group pair, as shown in **Table S5**  Top 10 candidate genes in 36 comparing pairs. (XLS)  Click here for additional data file

Genes (8): AMZ1 CDH4 DAPP1 FOXQ1 MAST2 MTTP PIK3R3 SCAPER
Column: pone.0054224.s009.xls-Sheet1-Table_S7_Outstanding_candidate_genes_demonstrating_strong_signs_of_local_adaptation_in_Asia
Caption: a list of candidate genes showing strong signatures of local adaptation in Asian populations (**Table S7**)  Outstanding candidate genes demonstrating strong signs of local adaptation in Asia. (XLS)  Click here for additional data file

Genes (6): COL27A1 CTNNA3 CTNND2 PCDHGA12 SPRR3 SPTBN1
Column: pone.0054224.s006.xlsx-GO-Unnamed_4
Caption: and Southeast Asian populations (East Indonesian and Negrito groups from the Philippines and Malaysia) (**Table S4**)  Functional enrichment analysis. (XLSX)  Click here for additional data file

Genes (5): CTNNA3 GRK3 HLA-DRB1 HLTF PLCG2
Column: pone.0054224.s006.xlsx-PANTHER_KEGG-Unnamed_4
Caption: and Southeast Asian populations (East Indonesian and Negrito groups from the Philippines and Malaysia) (**Table S4**)  Functional enrichment analysis. (XLSX)  Click here for additional data file

Genes (25): ABCA12 CP CSGALNACT2 CTNNA3 CUBN DAPP1 DNAJB14 ERBB4 GALNTL6 HPS3 LAMC2 LRRC8B MLKL MTTP OR2S2 PCDHGA9 PIK3R3 PLXNA4 POU2F1 PPP1CC RALGPS2 SGCZ SPOCK1 SPRR3 TSPAN12
Column: pone.0054224.s006.xlsx-SP_PIR_KEYWORDS-Unnamed_4
Caption: and Southeast Asian populations (East Indonesian and Negrito groups from the Philippines and Malaysia) (**Table S4**)  Functional enrichment analysis. (XLSX)  Click here for additional data file

Genes (222): ACTRT2 ADGRB3 ADK AGBL4 AKAP3 AMOTL2 AMY1A AMY1B AMZ1 ANAPC13 ANKRD28 ANO2 ANO6 ARID2 ASCC3 ATP2B1 B3GALT5 BDNF BEND5 BMP2 BRD2 CAMTA1 CAPN7 CARD11 CATSPER2 CC2D1B CD83 CDC50A CDH4 CENPW CEP162 CEP63 CKMT1A CKMT1B CLYBL CNGA1 CNTN5 COL11A2 COL12A1 COLQ CORIN COX7A2 CYB5R4 DGCR6L DLC1 DLGAP1 DSCAM DYRK2 DYRK4 EFHB ELAVL4 ELL3 EPHB1 ETFA FABP9 FAM167A FANCM FERRY3 FGD6 FGF6 FHIP2A FILIP1 FKBP3 FOXQ1 FRMD5 FRY FUT9 GABBR1 GBP2 GBP5 GBP6 GBP7 GNA12 GNRHR GOLM2 GPR63 GPX7 GRIK2 GUCY1A2 HFE HLA-A HLA-DOA HLA-DOB HLA-DPA1 HLA-DPB1 HLA-DRA HLA-DRB1 HLA-DRB5 HLA-G HSD17B8 HTR7 HTT IFNG IL26 JMJD1C KCNH8 KCNQ5 KIF18A KIF23 KLHL22 KLHL32 LIMS1 LRRC41 LRRC8B LRRC8D LY86 MAST2 MELK MIS18BP1 MOG MOSMO MS4A10 MS4A8 MTMR9 MYLK3 NDUFA9 NEMF NFXL1 NIPAL1 NOVA1 NOX3 NPIPB3 NR2C1 NTF3 NTN4 NXF1 OR12D3 OR2H1 OR2H2 OR4C6 OR5AK2 OR5AR1 OR5M10 OR5M11 OR5M9 OR8J1 OR8U3 OR8U8 OR9G9 ORC6 PAQR5 PAX5 PCCA PCGF5 PCP4 PDIA3 PDZD9 PIK3R3 PINX1 PLOD2 PLSCR4 POC1B POLE2 PPIP5K1 PRDM16 PRKACB RAD51AP1 REDIC1 REEP3 RIMS1 RING1 RNF182 RSPO3 RXFP2 RXRB SACK1B SAMD3 SAXO6 SCAPER SI SLC22A25 SLC22A8 SLC2A13 SLC39A7 SLC3A2 SMAD2 SNX16 SOX7 SPATA6 STAP1 STRC STX5 SULT1C3 TAF6L TAP2 TBC1D5 TDRD3 TEC TIGAR TLE3 TM9SF2 TMEM179B TMEM200A TMEM223 TMTC2 TRIM10 TRIM15 TRIM40 TRMT11 TRPA1 TTLL7 TXK UBA6 UQCRC2 UQCRH USP44 VEZT VPS35 VPS52 VWA3A WDR76 XKR4 XKR6 ZBTB3 ZFP57 ZFYVE9 ZIC2 ZIC5 ZNF74 ZP1 ZYG11A ZYG11B
Column: pone.0054224.s004.xlsx-Sheet1-Unnamed_1
Caption: selection. Detailed results of XP-CLR analysis are available online in supporting materials (Text S1, **Table S2**)  Selection candidates detected by XP-CLR approach. (XLSX)  Click here for additional data file

Paper: PMC3551950
